Source: Rummagene, which extracts columns of genes from supplementary tables. Genes are given as human symbols even where the study used another organism, and not in the table's order.

Genes (25): SNAI1, LDHA, VEGFA, PDK1, ZEB1, CDH1, KDR, SLC2A1, ANGPT2, MAP1LC3B, ATG7, TWIST1, BECN1, EPAS1, FLT1, BNIP3, SQSTM1, SNAI2, VIM, ATG5, HIF1A, TFAM, CDH2, NRF1, CA9
Column: Table1.docx-8-Gene

Paper: PMC13781888
